Paper: PMC9581613
Gene lists read by software from the paper's tables and supplementary files (Rummagene). Names were converted to human gene symbols, whatever the organism studied; row order is not kept.

Column: 5040458.f1.docx-0-Gene
Caption: Table 1S: the coefficients of aging-related genes in the signature  Click here for additional data file
Genes (23): ARHGAP1 BAK1 BTG3 CDK6 CEBPA DDB2 DLX2 EPS8 ERCC4 G6PD GRN GTF2H2 HIVEP1 INSR MXI1 MYC PPARG PPM1D PTPN1 RAD21 STAT5B TERT WNT16
